Paper: PMC4482623 (part 41 of 41)
Source: Rummagene, which extracts columns of genes from supplementary tables. Genes are given as human symbols even where the study used another organism, and not in the table's order.

Column: pone.0130743.s007.xls-Top_15-Unnamed_16
Genes (2404): AACS AAGAB AARS1 AASDHPPT AASS AATF ABCB1 ABCB6 ABCB7 ABCD3 ABCE1 ABCF1 ABCF2 ABCF3 ABHD11 ABHD4 ABITRAM ABT1 ACAA1 ACACA ACACB ACAD11 ACADSB ACAT1 ACBD3 ACLY ACO2 ACOT13 ACOT8 ACOT9 ACOX1 ACP1 ACP5 ACSS2 ACTR2 ACTR3 ACTR6 ACTR8 ACY1 ADAM10 ADAT1 ADAT2 ADAT3 ADCK2 ADI1 ADK ADRM1 ADSL ADSS1 ADSS2 AFG3L2 AGFG1 AGGF1 AGL AGMAT AGPAT1 AGPAT2 AGPS AGXT AHCY AHSA1 AIFM1 AIFM2 AIMP1 AK2 AKR1A1 AKTIP ALAD ALDH18A1 ALDH4A1 ALDH5A1 ALDH6A1 ALDH7A1 ALDOA ALG1 ALG11 ALG12 ALG14 ALG2 ALG3 ALG5 ALG8 ALG9 ALKBH1 AMACR AMD1 AMFR AMMECR1 AMPD2 ANAPC1 ANAPC10 ANAPC2 ANAPC4 ANAPC5 ANAPC7 ANKRD13B AP1B1 AP1G1 AP1M1 AP2A2 AP2M1 AP2S1 AP3B2 AP3D1 AP3M1 APEH APEX1 APEX2 API5 APIP APRT AQR ARCN1 ARFGAP1 ARFGAP2 ARFGEF1 ARFGEF2 ARG1 ARHGDIA ARIH1 ARMC8 ARPC1A ARPC2 ARPC3 ARPC4 ARPC5 ARPC5L ARV1 ASCC2 ASCC3 ASF1A ASL ASNS ASNSD1 ASPSCR1 ASS1 ATAD1 ATAD2 ATE1 ATG10 ATG12 ATG14 ATG3 ATG4C ATG5 ATG7 ATG9A ATIC ATL2 ATOX1 ATP13A1 ATP2A2 ATP2C1 ATP5F1A ATP5F1B ATP5F1C ATP5F1D ATP5PB ATP5PD ATP5PO ATP6V0A1 ATP6V0A2 ATP6V0B ATP6V0C ATP6V0D1 ATP6V1A ATP6V1B2 ATP6V1C1 ATP6V1D ATP6V1E1 ATP6V1F ATP6V1G1 ATP6V1H ATP7A ATP7B ATP8A1 ATPAF1 ATPAF2 ATR ATXN2L AURKA AVL9 B9D1 BAZ1A BBS1 BBS2 BBS4 BCAP29 BCAS2 BCAT1 BCCIP BCKDHA BCKDHB BCS1L BECN1 BET1 BET1L BIN3 BLM BLMH BLTP2 BLVRB BMS1 BOLA2B BOP1 BRAP BRF1 BRIP1 BRIX1 BSCL2 BTAF1 BTBD9 BTF3L4 BUB1 BUB3 BUD13 BUD23 BUD31 BYSL C1D C1QBP CAB39 CACYBP CAD CAMKMT CAND1 CANX CAP1 CAP2 CAPN7 CAPZA1 CAPZB CARS1 CAT CBS CCDC12 CCDC124 CCDC25 CCDC47 CCDC6 CCDC68 CCDC97 CCNC CCNH CCS CCT2 CCT3 CCT4 CCT5 CCT6A CCT7 CCT8 CCZ1 CD2BP2 CDC123 CDC14A CDC16 CDC20 CDC23 CDC27 CDC37 CDC40 CDC45 CDC50A CDC5L CDC6 CDC73 CDIPT CDK5RAP1 CDK5RAP3 CDK7 CDKAL1 CDO1 CDS1 CDS2 CDT1 CEBPZ CEPT1 CFAP52 CFAP58 CFDP1 CHAC2 CHAF1B CHCHD2 CHDH CHERP CHID1 CHMP1B CHMP2A CHMP3 CHMP4B CHMP5 CHMP6 CHMP7 CHORDC1 CHRAC1 CHTF18 CIAO1 CIAO2B CIAO3 CIAPIN1 CKAP5 CKS1B CKS2 CLASP1 CLCN3 CLINT1 CLIP1 CLN3 CLNS1A CLPP CLPTM1 CLPX CLTC CLYBL CMBL CNBP CNDP2 CNOT1 CNOT10 CNOT2 CNOT3 CNOT6L CNOT7 CNOT8 CNOT9 COASY COG1 COG2 COG3 COG4 COG5 COG6 COG7 COG8 COMT COP1 COPA COPB1 COPE COPG2 COPS2 COPS3 COPS4 COPS5 COPS6 COPS7A COPS7B COPS8 COPZ1 COQ2 COQ3 COQ4 COQ5 COQ6 COQ8A COQ8B COX11 COX15 COX17 COX5A COX5B COX6A1 COX6B1 CPOX CPSF1 CPSF2 CPSF3 CPSF4 CRBN CRCP CRELD1 CRIPT CRNKL1 CRY1 CRY2 CRYM CS CSDE1 CSE1L CSNK2B CSTF1 CSTF2T CSTF3 CTDNEP1 CTDP1 CTDSPL2 CTH CTNNBL1 CTR9 CTU1 CTU2 CUL1 CUL3 CUL4B CUTA CUTC CWC15 CWC22 CWC27 CWF19L1 CYB5A CYB5B CYB5R4 CYC1 CYP51A1 D2HGDH DAD1 DAGLB DAP3 DARS1 DARS2 DBI DBNL DBR1 DBT DCAF1 DCAF11 DCAF13 DCAF7 DCAKD DCP2 DCPS DCTD DCTN1 DCTN2 DCTN4 DCTN5 DCTN6 DDB1 DDI2 DDO DDOST DDRGK1 DDX1 DDX10 DDX17 DDX18 DDX19A DDX23 DDX24 DDX27 DDX39B DDX41 DDX42 DDX46 DDX47 DDX49 DDX52 DDX54 DDX55 DDX56 DDX6 DEGS1 DENR DERA DERL1 DERL2 DET1 DHCR24 DHDDS DHFR DHODH DHPS DHX15 DHX16 DHX35 DHX37 DHX38 DHX57 DHX8 DICER1 DIMT1 DIS3 DKC1 DLD DLST DMAP1 DMC1 DNA2 DNAAF10 DNAAF5 DNAH2 DNAJA2 DNAJA3 DNAJB12 DNAJB9 DNAJC11 DNAJC13 DNAJC19 DNAJC2 DNAJC21 DNAJC3 DNAJC7 DNAJC8 DNAJC9 DNM1L DNPEP DOHH DONSON DPAGT1 DPCD DPH1 DPH2 DPH5 DPM1 DPP3 DPP9 DPYD DR1 DRG1 DRG2 DSCC1 DSTYK DTD1 DTWD2 DTYMK DUS3L DYNC1H1 DYNC1I2 DYNC1LI1 DYNC1LI2 DYNC2LI1 EAPP EARS2 EBNA1BP2 ECD ECH1 ECHS1 ECPAS EDC3 EDC4 EDEM2 EDF1 EED EEF1A1 EEF1B2 EEF1E1 EEF1G EEF2 EEF2K EEF2KMT EEFSEC EFTUD2 EHHADH EI24 EIF1 EIF1AD EIF1AX EIF1AY EIF1B EIF2A EIF2AK3 EIF2AK4 EIF2B1 EIF2B2 EIF2B3 EIF2B4 EIF2B5 EIF2D EIF2S1 EIF2S2 EIF2S3 EIF3A EIF3B EIF3C EIF3D EIF3E EIF3F EIF3G EIF3H EIF3I EIF3J EIF3K EIF3L EIF3M EIF4A1 EIF4A2 EIF4A3 EIF4B EIF4E EIF4E2 EIF4G1 EIF4G2 EIF4G3 EIF5 EIF5A EIF5B EIF6 EIPR1 ELAC2 ELOC ELOF1 ELP1 ELP2 ELP3 ELP4 EMC4 EMG1 ENDOG ENDOV ENO1 ENOPH1 ENY2 EPHX1 EPRS1 EPS15L1 ERAL1 ERCC1 ERCC2 ERCC3 ERCC4 ERCC5 ERCC6 ERGIC2 ERGIC3 ERH ERMP1 ERN1 ERO1B ESD ESF1 ESS2 ESYT2 ETF1 ETFA ETFB ETFBKMT ETFDH ETHE1 EXO1 EXOC1 EXOC2 EXOC3 EXOC4 EXOC5 EXOC6B EXOC7 EXOC8 EXOSC1 EXOSC10 EXOSC2 EXOSC3 EXOSC4 EXOSC5 EXOSC6 EXOSC7 EXOSC8 EXOSC9 FA2H FADS2 FAF2 FAH FAHD1 FAM50A FAN1 FANCI FAR1 FARS2 FARSA FARSB FASN FBP1 FBXL14 FBXL20 FBXO11 FBXO9 FBXW7 FDFT1 FDPS FDXR FECH FEN1 FERMT2 FH FIG4 FIS1 FITM2 FKBP8 FLII FLOT1 FN3KRP FNTB FOXF2 FOXRED1 FPGS FRA10AC1 FRG1 FRYL FTSJ3 FUT8 FXN FZR1 G3BP1 G3BP2 G6PD GAA GALE GALT GANAB GAPDH GAR1 GART GATB GBA1 GBE1 GBF1 GCDH GCH1 GCK GCLC GCLM GCN1 GCSH GDA GDI1 GDPD1 GET1 GET3 GET4 GFER GFM1 GFPT1 GFPT2 GFUS GGH GHITM GIGYF2 GINS1 GINS2 GINS3 GINS4 GLA GLDC GLE1 GLO1 GLRX3 GLS GLTP GLUD1 GLUL GLYR1 GMDS GMPPA GMPPB GMPS GNL1 GNL2 GNL3 GNPAT GNPDA1 GNPNAT1 GOLPH3 GOLT1B GORASP2 GOSR1 GOSR2 GOT1 GOT2 GPAA1 GPATCH1 GPATCH4 GPD1 GPD2 GPHN GPI GPKOW GPN1 GPN2 GPN3 GPS1 GPT2 GRHPR GRPEL1 GRWD1 GSK3B GSPT1 GSPT2 GSR GSS GSTK1 GSTO1 GSTZ1 GTF2A1 GTF2A2 GTF2B GTF2E1 GTF2E2 GTF2F1 GTF2F2 GTF2H1 GTF2H2 GTF2H3 GTF2H4 GTF2H5 GTF3C3 GTF3C5 GTPBP1 GTPBP10 GTPBP3 GTPBP4 GUF1 GUK1 GUSB GYS1 H2AZ1 H4C14 HAAO HACL1 HACL2 HADH HADHA HADHB HARS1 HAT1 HBS1L HCCS HDAC11 HDDC2 HDHD3 HDHD5 HDLBP HEATR1 HEATR5B HEMK2 HEXB HGD HGH1 HGS HIBADH HIBCH HINT1 HIP1 HIP1R HIRA HLCS HM13 HMBS HMGCR HMGCS1 HMOX1 HOOK3 HOXA2 HPD HPRT1 HSBP1 HSCB HSD17B10 HSD17B4 HSD17B7 HSDL2 HSF1 HSP90AA1 HSP90AB1 HSP90B1 HSPA4 HSPA5 HSPA8 HSPA9 HSPBP1 HSPD1 HSPE1 HTATIP2 HTR1E HUS1 HUWE1 HYOU1 IAH1 IARS1 IARS2 IBA57 ICMT IDE IDH2 IDH3A IDH3B IDH3G IDI1 IER3IP1 IFRD2 IFT122 IFT140 IFT172 IFT20 IFT46 IFT52 IFT81 IFT88 IGBP1 IK ILF2 ILK IMMT IMP3 IMP4 IMPA1 IMPACT ING3 INO80 INO80C INPP5K INSIG2 INTS10 INTS11 INTS6 INTS7 INTS9 IP6K1 IPMK IPO11 IPO13 IPO4 IPO5 IPO7 IPO9 IPPK IQGAP1 ISCU ISOC1 IST1 ISY1 ISYNA1 ITFG1 ITPA IVD IWS1 JKAMP JMJD6 KARS1 KAT5 KATNB1 KCMF1 KCTD3 KDELR1 KDM5A KHDC4 KHK KIF11 KIF13A KIFAP3 KIFBP KIN KLC1 KLHDC3 KLHDC4 KPNB1 KRI1 KRIT1 KRR1 KYAT3 KYNU L2HGDH LACTB2 LAP3 LARP1 LARS1 LARS2 LCMT1 LDHD LENG1 LENG8 LEO1 LETM1 LIG1 LIG4 LIPT1 LMAN1 LMAN2 LMBRD1 LNPK LONP1 LSM1 LSM10 LSM12 LSM14A LSM2 LSM3 LSM4 LSM5 LSM6 LSM7 LSS LTN1 LTO1 LTV1 LUC7L LUC7L3 LYAR LYRM4 LZTR1 MAD1L1 MAD2L1 MAD2L2 MAEA MAF1 MAGOH MAK16 MAN2C1 MAP3K4 MAPRE1 MARS2 MAT2A MAT2B MBTPS1 MCAT MCCC1 MCCC2 MCM10 MCM2 MCM3 MCM4 MCM5 MCM6 MCM7 MCM8 MCM9 MCMBP MCOLN3 MCRS1 MCTS1 MDH1 MDH2 MDN1 ME1 MEAF6 MECR MED10 MED18 MED21 MED22 MED31 MED6 MED7 MEMO1 METAP1 METAP2 METTL1 METTL13 METTL14 METTL15 METTL16 METTL17 METTL18 METTL3 METTL9 MFAP1 MGST3 MICOS10 MINDY1 MINDY2 MINDY3 MIOS MIPEP MKLN1 MLEC MLH1 MLH3 MLST8 MMS19 MNAT1 MND1 MOB4 MOCS2 MOCS3 MOGS MON1A MON2 MOV10 MPDU1 MPHOSPH10 MPI MPPED1 MPST MRE11 MRI1 MRM1 MRM3 MRPL1 MRPL10 MRPL11 MRPL12 MRPL13 MRPL14 MRPL15 MRPL16 MRPL17 MRPL18 MRPL19 MRPL2 MRPL20 MRPL21 MRPL22 MRPL23 MRPL24 MRPL27 MRPL28 MRPL3 MRPL32 MRPL37 MRPL38 MRPL39 MRPL4 MRPL40 MRPL43 MRPL44 MRPL45 MRPL46 MRPL47 MRPL49 MRPL55 MRPL58 MRPL9 MRPS10 MRPS11 MRPS12 MRPS14 MRPS16 MRPS17 MRPS2 MRPS21 MRPS22 MRPS25 MRPS30 MRPS6 MRPS7 MRPS9 MRRF MRS2 MRTO4 MSH2 MSH3 MSH4 MSH5 MSH6 MSRA MSTO1 MTERF3 MTFMT MTG1 MTHFD1 MTHFD2 MTHFS MTIF2 MTO1 MTOR MTR MTREX MTRF1L MTX2 MUS81 MUTYH MVD MVK MYBBP1A MYO5A MZT1 NAA10 NAA15 NAA20 NAA25 NAA35 NAA38 NAA40 NAA50 NADK NADSYN1 NAE1 NAF1 NAGK NAGLU NAP1L1 NAPA NAPEPLD NAPG NAPRT NARS1 NARS2 NAT10 NAT9 NAXD NAXE NCAPD2 NCAPD3 NCAPG NCAPH NCAPH2 NCBP1 NCBP2 NCDN NCSTN NDC80 NDOR1 NDUFA12 NDUFA13 NDUFA2 NDUFA5 NDUFA6 NDUFA8 NDUFA9 NDUFAB1 NDUFAF2 NDUFAF3 NDUFB5 NDUFB7 NDUFB8 NDUFB9 NDUFS1 NDUFS2 NDUFS3 NDUFS4 NDUFS6 NDUFS7 NDUFS8 NDUFV1 NDUFV2 NECAP2 NEDD8 NEMF NENF NF1 NFS1 NFU1 NFX1 NFYB NGDN NGLY1 NHLRC2 NHP2 NIF3L1 NIP7 NIPBL NIT1 NIT2 NKAP NLE1 NMD3 NMRAL1 NMT1 NMT2 NNT NOA1 NOB1 NOC2L NOC3L NOC4L NOL10 NOL12 NOL6 NOLC1 NOM1 NOP10 NOP14 NOP16 NOP2 NOP53 NOP56 NOP58 NOSIP NPC1 NPLOC4 NPRL2 NPRL3 NRDC NSA2 NSF NSFL1C NSMAF NSMCE1 NSMCE2 NSMCE4A NSRP1 NSUN2 NSUN5 NTHL1 NTPCR NUB1 NUBP1 NUBP2 NUCLEOLIN NUDC NUDCD2 NUDT1 NUDT21 NUDT3 NUDT5 NUF2 NUFIP1 NUP107 NUP133 NUP155 NUP160 NUP188 NUP205 NUP214 NUP35 NUP37 NUP42 NUP43 NUP54 NUP58 NUP62 NUP85 NUP88 NUP93 NUP98 NUTF2 NXF1 OAT ODC1 OGDH OGFOD1 OGFOD2 OGG1 OGT OLA1 OPA1 OPLAH ORC1 ORC2 ORC3 ORC4 ORC5 ORC6 ORMDL3 OSBP OSBPL2 OSGEP OSTC OTC OTUB1 OTUD6B OVCA2 OXA1L OXCT1 OXSM OXSR1 PA2G4 PAAF1 PABPC1 PABPN1 PACRG PAF1 PAFAH1B1 PAH PAICS PAM16 PAN2 PAN3 PANK4 PAPOLA PARK7 PARL PARN PARS2 PATL1 PAXIP1 PBLD PBRM1 PC PCF11 PCID2 PCIF1 PCMT1 PCNA PCYOX1 PCYT1B PCYT2 PDAP1 PDCD11 PDCD2 PDCD2L PDCD4 PDCD5 PDCD6IP PDCL PDCL3 PDHA1 PDHB PDIA6 PDP1 PDRG1 PDS5B PDXK PEBP1 PEDS1 PELO PEPD PES1 PEX1 PEX10 PEX11A PEX11B PEX11G PEX12 PEX13 PEX14 PEX16 PEX19 PEX2 PEX3 PEX5 PEX6 PEX7 PFAS PFDN1 PFDN2 PFDN4 PFDN5 PFDN6 PGAM5 PGD PGGT1B PGK1 PGLS PGM1 PGM2 PGM3 PGS1 PHB1 PHB2 PHF5A PHGDH PHKG2 PI4K2B PI4KA PI4KB PICALM PIGA PIGB PIGC PIGG PIGH PIGK PIGM PIGN PIGO PIGP PIGS PIGT PIGU PIGV PIGW PIK3C3 PIK3R4 PIKFYVE PIN1 PIN4 PINX1 PIPOX PIR PISD PITHD1 PITRM1 PLA2G15 PLA2G4A PLAA PLD1 PLK1 PLPBP PLRG1 PLS3 PM20D2 PMM2 PMPCA PMPCB PMS2 PNKP PNO1 PNP PNPT1 POLA1 POLA2 POLD1 POLD2 POLD3 POLD4 POLDIP2 POLE POLE2 POLE3 POLG POLH POLK POLR1A POLR1B POLR1C POLR1D POLR1E POLR1H POLR2A POLR2B POLR2C POLR2D POLR2E POLR2F POLR2G POLR2H POLR2I POLR2J POLR2K POLR2L POLR3A POLR3B POLR3C POLR3D POLR3E POLR3F POLR3G POLR3H POLR3K POLRMT POMP POMT1 POP1 POP4 POP5 PPA1 PPAN PPAT PPCS PPID PPIE PPIH PPIL1 PPIL2 PPIL3 PPIL4 PPIP5K1 PPIP5K2 PPME1 PPOX PPP1CB PPP1R11 PPP1R2 PPP1R7 PPP1R8 PPP2CB PPP2R1A PPP2R2D PPP2R5D PPP3CA PPP4C PPP4R1 PPP4R2 PPP4R3A PPP5C PPP6C PPP6R3 PPT1 PPT2 PPTC7 PPWD1 PRC1 PRCP PRDX2 PRDX5 PRDX6 PREB PREP PRIM1 PRIM2 PRKCSH PRMT5 PRP4K PRPF18 PRPF19 PRPF3 PRPF31 PRPF38A PRPF39 PRPF4 PRPF40A PRPF6 PRPF8 PRUNE1 PSAT1 PSMA1 PSMA2 PSMA3 PSMA4 PSMA5 PSMA6 PSMA7 PSMA8 PSMB1 PSMB2 PSMB3 PSMB4 PSMB5 PSMB6 PSMB7 PSMB8 PSMC1 PSMC2 PSMC3 PSMC4 PSMC5 PSMC6 PSMD1 PSMD10 PSMD11 PSMD12 PSMD13 PSMD14 PSMD2 PSMD3 PSMD4 PSMD5 PSMD6 PSMD7 PSMD8 PSMD9 PSME2 PSME3 PSME3IP1 PSME4 PSMF1 PSMG2 PSMG3 PSPH PSTPIP1 PTCD1 PTER PTGES2 PTGES3 PTPA PTRH2 PTS PUF60 PUM2 PUM3 PUS1 PUS3 PUSL1 PWP1 PWP2 PXMP4 PYCR3 PYGL PYGM PYM1 PYROXD1 QDPR QPCT QPRT QRSL1 QSOX2 QTRT1 QTRT2 RAB3GAP1 RABAC1 RABGGTA RABGGTB RACK1 RAD1 RAD17 RAD18 RAD21 RAD23A RAD23B RAD50 RAD51 RAD54B RAD54L RAD9A RAE1 RAN RANBP1 RANBP10 RANBP3 RANBP9 RANGAP1 RANGRF RAP1GDS1 RARS1 RARS2 RBBP4 RBBP5 RBKS RBM17 RBM19 RBM22 RBM25 RBM26 RBM28 RBM34 RBM39 RBM5 RBM8A RBMX2 RBSN RCC1 RECQL RECQL5 REEP5 RER1 REV1 REV3L REXO2 RFC1 RFC2 RFC3 RFC4 RFC5 RFK RFT1 RGP1 RGS7 RHOT1 RHOT2 RIC1 RICTOR RIDA RINT1 RIOK1 RIOK2 RMND5A RNASEH2A RNASEH2B RNASEH2C RNASET2 RNF10 RNF11 RNF113A RNF14 RNF185 RNF20 RNGTT RNMT RO60 RPA1 RPA2 RPAP1 RPAP3 RPE RPF1 RPF2 RPGR RPIA RPL10 RPL10A RPL10L RPL11 RPL12 RPL13 RPL13A RPL14 RPL15 RPL17 RPL18 RPL18A RPL19 RPL21 RPL22 RPL23 RPL23A RPL24 RPL26 RPL27 RPL27A RPL28 RPL29 RPL3 RPL30 RPL31 RPL32 RPL34 RPL35 RPL35A RPL36 RPL36A RPL37 RPL37A RPL38 RPL39 RPL4 RPL5 RPL6 RPL7 RPL7A RPL8 RPL9 RPLP0 RPLP1 RPLP2 RPN1 RPN2 RPP30 RPP40 RPRD1B RPS10 RPS11 RPS12 RPS13 RPS14 RPS15 RPS15A RPS16 RPS17 RPS18 RPS19 RPS2 RPS20 RPS21 RPS23 RPS24 RPS25 RPS26 RPS27 RPS27A RPS27L RPS28 RPS29 RPS3 RPS3A RPS4X RPS5 RPS6 RPS7 RPS8 RPS9 RPSA RPTOR RPUSD2 RRAGA RRAGC RRAGD RRM1 RRM2 RRN3 RRP1 RRP12 RRP15 RRP7A RRP8 RRP9 RRS1 RSL1D1 RSL24D1 RTEL1 RTF1 RUBCN RUVBL1 RUVBL2 RWDD1 SACM1L SAE1 SAMHD1 SAMM50 SAP18 SAP30BP SARAF SARNP SARS2 SART1 SART3 SASS6 SAT2 SBDS SBNO1 SCCPDH SCD SCFD1 SCP2 SCYL1 SCYL2 SDAD1 SDHA SDHAF2 SDHB SDHC SDR39U1 SEC11A SEC13 SEC16A SEC22A SEC22B SEC23A SEC24B SEC24C SEC31A SEC61A1 SEC61A2 SEC61B SEC61G SEC62 SEC63 SEH1L SEL1L SELENOI SENP8 SEPHS1 SERBP1 SETD1B SETD3 SETD4 SF1 SF3A1 SF3A2 SF3A3 SF3B1 SF3B2 SF3B3 SF3B4 SF3B5 SFSWAP SGF29 SGPL1 SGTA SH3GL1 SH3YL1 SHMT1 SHMT2 SHPRH SHQ1 SIGMAR1 SIL1 SIN3A SIRT4 SKIC2 SKIC3 SKIC8 SKP1 SLC11A2 SLC18A2 SLC20A1 SLC23A2 SLC25A12 SLC25A3 SLC25A5 SLC27A2 SLC30A9 SLC33A1 SLC38A12 SLC4A1AP SLC61A1 SLC66A2 SLMAP SLU7 SLX1B SMARCA2 SMARCA4 SMARCA5 SMARCAD1 SMARCB1 SMARCC2 SMARCD1 SMC1A SMC2 SMC3 SMC4 SMC5 SMC6 SMG1 SMG8 SMG9 SMN2 SMNDC1 SMU1 SMYD3 SNAP91 SND1 SNF8 SNIP1 SNRNP200 SNRNP27 SNRNP40 SNRNP70 SNRPC SNRPD1 SNRPD2 SNRPD3 SNRPE SNRPF SNRPG SNU13 SNUPN SNW1 SNX2 SOD2 SORD SPCS2 SPCS3 SPTLC1 SPTLC2 SQLE SQOR SRCAP SRM SRP14 SRP19 SRP54 SRP68 SRP72 SRP9 SRPK2 SRPRA SRPRB SRR SRRM1 SRRT SRXN1 SSB SSBP1 SSR1 SSR2 SSR3 SSRP1 SSU72 STAG1 STAG3 STAMBP STAP1 STIP1 STK24 STK38L STOML2 STRAP STRN3 STT3A STT3B STUB1 STX12 STX16 STX18 STX5 STX6 STXBP1 SUB1 SUCLA2 SUCLG1 SUCLG2 SUGT1 SULT1A4 SUOX SUPT16H SUPT3H SUPT4H1 SUPT5H SUPT6H SUPV3L1 SURF1 SURF4 SURF6 SYAP1 SYF2 SYMPK SYNJ1 SYS1 SYVN1 TACO1 TADA2A TAF1 TAF10 TAF11 TAF12 TAF13 TAF2 TAF5 TAF6 TAF7 TAF7L TAF8 TALDO1 TARBP1 TARDBP TARS1 TAT TATDN1 TBC1D13 TBC1D20 TBC1D22B TBCA TBCB TBCD TBCE TBL3 TBP TCEA1 TCERG1 TCF25 TCP1 TDP1 TECR TELO2 TENT4B TFB1M TFIP11 TGDS TGFBRAP1 THADA THG1L THOC1 THOC2 THOC3 THOC5 THOC6 THOC7 THOP1 THUMPD1 THYN1 TIMELESS TIMM10 TIMM13 TIMM17B TIMM21 TIMM22 TIMM23 TIMM44 TIMM50 TIMM8A TIMM9 TIPIN TIPRL TKFC TKT TM9SF3 TMCO1 TMED10 TMED2 TMED9 TMEM115 TMEM165 TMEM184B TMEM222 TMEM33 TMEM63B TMEM67 TMEM94 TMEM97 TMF1 TMX2 TNFAIP8 TNPO1 TNPO3 TOMM40 TOMM70 TONSL TOP1 TOP2A TOP2B TOP3A TOP3B TP53RK TPI1 TPK1 TPP1 TPP2 TPR TPRKB TPT1 TRABD TRAK1 TRAP1 TRAPPC1 TRAPPC3 TRAPPC4 TRAPPC5 TRAPPC6B TRAPPC8 TRAPPC9 TRIAP1 TRIP12 TRIP13 TRIP4 TRIT1 TRMT1 TRMT11 TRMT112 TRMT2A TRMT5 TRMT6 TRMT61A TRMU TRNT1 TRRAP TRUB1 TSC2 TSEN2 TSEN34 TSFM TSG101 TSLIG1 TSN TSNAX TSR1 TSR2 TTC1 TTC27 TTC4 TTC5 TTC7B TTI1 TTLL12 TTR TUBG1 TUBGCP2 TUBGCP3 TUBGCP4 TUBGCP5 TUFM TUSC3 TWF1 TXLNA TXN TXN2 TXNDC17 TXNDC9 TXNL1 TXNL4A TXNL4B TYMS TYSND1 TYW1 U2AF1 U2AF2 U2SURP UAP1 UBA1 UBA2 UBA3 UBA5 UBA52 UBAC2 UBC UBE2A UBE2G2 UBE2H UBE2I UBE2J1 UBE2J2 UBE2M UBE2V1 UBE3C UBL4A UBL5 UBLCP1 UBR2 UBR4 UBR7 UBXN1 UBXN10 UBXN11 UBXN4 UBXN6 UBXN7 UCHL3 UCHL5 UCK2 UFC1 UFD1 UFL1 UFM1 UGCG UGDH UGGT1 UGP2 ULK3 UNC80 UNG UPF1 UPF2 UPF3A UPF3B UPRT UQCR10 UQCRB UQCRFS1 UQCRH UQCRQ URB1 URM1 UROD USE1 USO1 USP14 USP39 USP46 USP5 USP7 UTP11 UTP14A UTP15 UTP18 UTP20 UTP23 UTP25 UTP3 UTP4 UTP6 UVRAG UXT VAC14 VAMP7 VAPB VARS1 VBP1 VCL VCP VDAC2 VMP1 VPS11 VPS16 VPS18 VPS25 VPS26A VPS26B VPS28 VPS29 VPS33A VPS35 VPS36 VPS39 VPS41 VPS45 VPS4B VPS50 VPS52 VPS53 VPS54 VPS72 VPS8 VRK1 VTA1 VTI1A WARS1 WARS2 WBP4 WDFY3 WDHD1 WDR1 WDR12 WDR18 WDR19 WDR20 WDR26 WDR3 WDR36 WDR4 WDR43 WDR44 WDR46 WDR48 WDR55 WDR59 WDR6 WDR7 WDR70 WDR74 WDR75 WDR76 WDR82 WDR83 WDR89 WIPI2 WRAP53 WRAP73 WRNIP1 XAB2 XDH XPA XPC XPNPEP1 XPNPEP3 XPO1 XPO4 XPO5 XPO7 XPOT XPR1 XRCC5 XRCC6 XYLB YARS1 YARS2 YEATS4 YIF1A YIF1B YJU2B YKT6 YME1L1 YOD1 YRDC ZC3H14 ZC3H15 ZC3HC1 ZCCHC10 ZCRB1 ZDHHC17 ZFAND1 ZMAT2 ZMPSTE24 ZNF207 ZNF593 ZNF598 ZNF622 ZNF706 ZNF830 ZNFX1 ZNG1B ZNHIT1 ZNHIT2 ZRANB2 ZW10
